Paper: PMC4726916
Source: Rummagene, which extracts columns of genes from supplementary tables. Genes are given as human symbols even where the study used another organism, and not in the table's order.

Column: mmc2.xlsx-mutations_summary-Symbol
Caption: (ITD3, ITD5, and ITD7), while ITD4 had two different forms of the ITD mutation. **Data File S1**  Data File S1. Mutations Identified in AML Samples, Related to Figure 1List of all the individual gene mutations identified from the mutation screen, including the DNA and amino acid changes, the proportion of sequences mutated (allele bias), the number of wild type and mutated sequences detected (allele depth), the method used for the mutation detection (Pindel or GATK), the nature of the two alleles (0 = normal, 1 = mutated), the lengths of insertions (INS) and deletions (DEL), and whether the mutation is previously recorded in the COSMIC database
Genes (21): ASXL1, BCOR, BCORL1, CEBPA, DNMT3A, FLT3, GATA2, IDH1, IDH2, JAK2, NPM1, NRAS, PHF6, PTPN11, RUNX1, SF3B1, SOCS1, SRSF2, TET2, TP53, WT1

Column: mmc4.xlsx-ITD-specific_DHSs-Unnamed_5
Caption: group with high significance (Figure 4A). The locations of these DHSs are defined in **Data File S3**  Data File S3. FLT3-ITD+ AML-Specific DHSs, Related to Figure 4Chromosomal coordinates of 1,216 FLT-ITD+ AML-specific DHSs in the hg18 build of the human genome sequence. DHSs are listed alphabetically according the name of the nearest gene and indicate the distance to the nearest transcription start site (TSS)
Genes (827): AADAT, AAK1, ABCA1, ABCA4, ABCC6, ABCE1, ABHD2, ABR, ABTB2, ABTB3, ACAD10, ACOXL, ACSL1, ADA, ADAM23, ADAMTS14, ADAMTS20, ADARB1, ADCY1, ADCY9, ADGRB3, ADGRL3, ADO, ADRA1D, ADRA2A, AFAP1L1, AFF1, AFMID, AGPAT4, AHR, AIM2, AIMP1, AK2, AK4, AKNA, AKT1, ALDH2, ALDOC, ALPP, AMELX, AMN1, AMPD3, ANGPT1, ANKRD20A1, ANKRD7, ANO10, ANO2, ANO5, ANXA11, AOAH, AP4S1, APOA1, AREG, ARFGAP3, ARFGEF2, ARHGAP15, ARHGEF6, ARID1B, ARID5B, ARL4C, ASAP1, ASB1, ASB7, ASPRV1, ATF7IP, ATF7IP2, ATG7, ATP6V0D2, ATP7B, ATXN7, AXIN1, AZI2, B3GALNT1, B3GALT2, B3GNT5, BACH1, BACH2, BAG3, BCAR1, BCDIN3D, BCKDHB, BCL2, BCOR, BCR, BEND6, BICD2, BRINP2, BTBD8, BTLA, C16orf78, C16orf95, C1GALT1, C1GALT1C1, C1orf105, C1orf226, C4orf46, C9orf72, CABIN1, CACTIN, CAMK2A, CAPN8, CARD11, CARS1, CASP12, CAVIN2, CBLB, CCBE1, CCDC149, CCDC88C, CCDC91, CCL25, CCN6, CCNI, CD200, CD44, CD9, CDC14C, CDC42EP2, CDC45, CDK5RAP3, CDKN2AIP, CEACAM3, CENPW, CFAP20DC, CFAP90, CHD7, CHERP, CHGB, CHMP6, CHRNA1, CHST2, CHSY3, CITED2, CLCN7, CLDN23, CLDN3, CLMB, CLNK, CMA1, CMAS, CNIH3, CNKSR3, CNOT11, CNTNAP4, COL21A1, COL4A1, COL6A5, COL8A1, COLEC12, CP, CPD, CPED1, CPLANE2, CPOX, CRACR2A, CREB1, CRISPLD2, CRTC3, CRYBB1, CRYGS, CSMD1, CSNK1G3, CSRP2, CSTA, CT47B1, CTSG, CTSL, CTTN, CUEDC1, CUL2, CXCL8, CXCR4, CYBB, CYP27A1, CYP7B1, CYRIA, CYSLTR2, DAAM1, DACT1, DAD1, DAPK1, DBI, DDX51, DDX52, DENND3, DGKG, DHCR24, DIS3L2, DKK2, DLG5, DMBT1, DMBX1, DNAAF9, DNAH14, DNAH17, DNAJB6, DOCK1, DOCK2, DOCK4, DOCK5, DOHH, DPPA2, DSC1, DUSP1, DUSP10, DUSP22, EEA1, EFCAB6, EFNA5, EFR3A, EGLN3, EHD3, EHF, EIF1B, EMID1, ENPP6, ENTPD8, EOMES, EPAS1, EPC2, EPS15L1, EPS8L1, ERCC4, ERG, ERMP1, ERN1, ERV3-1, ESR1, ETS1, ETV5, EXT1, EXTL3, F13A1, F2RL3, F3, FAM107B, FAM124B, FAM13A, FAM184B, FAM216B, FAM3D, FAM9C, FASN, FBXO16, FBXO38, FBXO48, FDX1, FERD3L, FGD2, FGF13, FHIT, FHOD3, FKBP6, FLRT1, FNDC3B, FNDC9, FOXC1, FOXD4, FOXD4L1, FOXE1, FOXN3, FOXP1, FPR3, FRMD3, FZD5, FZD7, GAB2, GABRR1, GABRR2, GALNT15, GCM1, GDF15, GGA3, GGACT, GHRH, GIMD1, GIN1, GJA10, GLIS3, GNA12, GNAQ, GNG2, GNG7, GPI, GPR17, GPR3, GPR34, GPRC5B, GRIP2, GRK3, GRM4, GSE1, GTF2IRD1, GUCY1A1, GYPA, GYPC, GZMB, HAPLN1, HAS2, HCN4, HDAC9, HEBP2, HEY1, HHAT, HIP1, HIVEP1, HMGB2, HNMT, HNRNPD, HNRNPM, HPS3, HSPA4, HYI, ICAM3, IDNK, IL16, IL17REL, IL1R1, IL1R2, IL6R, INF2, INPP4A, INPP5F, INSM1, IRAK2, IRF1, IRF2, ITGA2, ITGA6, ITGA9, ITGAD, ITGB1BP1, ITGB6, ITPR2, ITPRID2, JARID2, JPH2, JUN, KBTBD11, KCNA4, KCNE4, KCNJ13, KCNJ6, KCNMA1, KCNMB2, KCNQ2, KCNU1, KIAA0825, KIAA1217, KIF23, KIF4B, KIF5C, KIT, KLF13, KLF2, KLF5, KLF7, KLHDC4, KLHDC7B, KLHL31, KLHL38, KNG1, KPNA6, KRR1, KRT80, KYNU, L2HGDH, LAIR1, LAPTM5, LAT, LGALS2, LGALS3, LGMN, LHFPL5, LHFPL6, LIFR, LIG3, LIMK1, LIPM, LITAF, LMBR1, LPAR1, LPAR3, LRIG3, LRP1B, LRRC8C, LRTM3, LSM14B, LTBP1, LURAP1L, LY6H, LYPD6B, LYRM1, MAEA, MALT1, MAMDC2, MAP1LC3B, MAP3K20, MAP3K9, MAP7, MAP7D2, MAPK7, MARCHF4, MARCO, MAT2B, MATCAP2, MB21D2, MBL2, MBTPS1, MCM5, MCTP2, MDGA1, MED11, MED13L, MED16, MESD, MET, METTL13, MEX3B, MEX3C, MFSD1, MGLL, MGST2, MID1, MIGA2, MKNK1, MLXIP, MME, MN1, MPEG1, MPZL1, MRPL15, MRPL21, MRPS22, MRPS6, MRTFA, MS4A6A, MTCL1, MTDH, MTHFD1L, MTHFD2L, MTMR7, MTMR9, MUC6, MXRA7, MYH9, MYL10, MYL12B, MYO5A, MYOF, MYOZ2, NAALADL1, NADK, NAMPT, NCLN, NEDD4L, NEDD9, NEGR1, NEK6, NENF, NIBAN1, NID1, NINJ2, NKD1, NLRP1, NOA1, NOC4L, NOL10, NPAS3, NR0B1, NR2C1, NR3C1, NR5A2, NRG4, NRN1, NRP1, NRROS, NUDCD1, NUDT5, NUP210, OAZ1, ODF4, OGDH, OGFRL1, OPRM1, OR4F5, ORM1, OSBPL5, OSBPL8, OSTC, P2RX7, PAG1, PALLD, PAPLN, PAPOLG, PARP4, PBRM1, PCDH10, PCDH18, PCDHGC5, PCIF1, PDCL, PDCL3, PDE4B, PDE4D, PDE7B, PDE9A, PDGFRL, PDIA6, PELI2, PFKFB3, PGM5, PHC3, PHF21B, PHLDA1, PHLPP1, PHRF1, PHYKPL, PICALM, PIGC, PIGU, PIK3CB, PIK3R5, PINX1, PJA1, PKDCC, PKIA, PKIB, PLA2G4A, PLAC8, PLAGL1, PLCD3, PLEK2, PLEKHB2, PLEKHG3, PLET1, PLGLB2, PLXDC2, PLXNA1, PNP, PODXL, POU1F1, PPIB, PPM1K, PPP1CB, PPP1R2C, PPP6R3, PRDM14, PRDM7, PREX1, PRKAR1A, PRKCD, PRPF18, PSD3, PSMA6, PSMB7, PSTPIP1, PTBP2, PTEN, PTGER4, PTGIR, PTH2R, PTHLH, PTK2B, PTPN14, PTPRE, PTTG1IP, RAB14, RAB20, RAB8A, RAD51B, RALB, RALGDS, RAPGEF6, RASA3, RASGRP3, RASSF6, RBM38, RBMXL2, RCN1, REEP3, RGS20, RGS3, RIN2, RIN3, RIOK1, RIPK2, RIPOR2, RMDN3, RNF212, RNF43, RPL15, RPL37A, RPLP1, RPRD1B, RPS16, RPS6KA5, RPS9, RREB1, RSRC1, RTL3, RTN4, RUNX1, RUNX2, S1PR3, SATB2, SCARB1, SCEL, SCG2, SCHIP1, SCRG1, SDCBP, SDR9C7, SEC61A2, SEC61B, SELL, SEPTIN9, SERINC5, SERPINA6, SERPINH1, SESN1, SETD5, SETMAR, SFMBT1, SFMBT2, SGTA, SH2B2, SH2D1A, SH3TC2, SHB, SHISA2, SHLD1, SIPA1L1, SIPA1L3, SKOR1, SLC14A2, SLC20A1, SLC20A2, SLC22A16, SLC25A46, SLC29A4, SLC2A12, SLC2A14, SLC2A5, SLC30A5, SLC30A8, SLC35D4, SLC35F3, SLC38A2, SLC39A8, SLC4A7, SLC6A2, SLC6A6, SLCO2A1, SLIT2, SLITRK1, SMAD3, SMAP1, SMG6, SMIM21, SMKR1, SNAI1, SND1, SNED1, SNTG1, SORCS1, SOX5, SP110, SP4, SPAST, SPECC1, SPEF2, SPINK4, SPMIP3, SPOP, SPTBN1, SRC, SRD5A1, SRD5A3, SRSF4, SRSF5, SRSF6, SSH2, ST3GAL1, ST3GAL6, ST6GALNAC3, STAT1, STAT4, STAT5A, STIM2, STMN2, STOX2, SUB1, SUMF1, SUSD2, SVIL, SVOPL, SYK, SYN3, TAF2, TANGO6, TARP, TASP1, TBC1D1, TBC1D16, TBCEL, TBL2, TBXAS1, TCF7L2, TCFL5, TCP11, TENT5A, TFAP2C, TFCP2L1, TFDP1, TGFB3, THBS1, THNSL2, TICAM1, TIMP4, TJP3, TLE1, TLE3, TLK1, TLR2, TLX3, TMCC3, TMEM130, TMEM164, TMEM230, TMEM232, TMEM273, TMEM87B, TMIGD1, TMOD3, TMTC2, TMTC4, TNFAIP3, TNFAIP8, TNFRSF10C, TNFRSF19, TNFSF10, TNFSF8, TNIK, TNR, TNRC6B, TOP2B, TP53INP1, TPM4, TRAM2, TRIM33, TRIM36, TRIM38, TRPA1, TRPM2, TRPS1, TSC22D2, TTC14, TTC34, TTC39A, TTC8, TTI2, TTLL4, TUG1, TVP23A, TXK, TXNDC2, TYK2, TYW1B, UBASH3B, UBE2E2, UBE2J1, UBL3, UCHL5, UCN3, UGGT1, UIMC1, UMPS, UNC80, USP24, USP46, USP48, UST, UTRN, VAMP3, VANGL1, VAPA, VIT, VLDLR, VPS53, VWC2, VWF, WBP1L, WBP2, WDR38, WDR72, WNT4, WNT7B, WSB1, WT1, WTAP, WWOX, XK, XKR9, XYLT1, YTHDF3, YWHAQ, YWHAZ, ZBTB16, ZBTB7C, ZC3H13, ZC3H7A, ZDHHC7, ZFAT, ZFHX3, ZFP1, ZFP36L2, ZFYVE28, ZNF280D, ZNF429, ZNF469, ZNF518B, ZNF521, ZNF608, ZNF804A, ZSCAN5A, ZUP1

Column: mmc3.xlsx-table_of_134_up_77_down-Supplemental_data_file_2
Caption: for mRNA expression for the above two groups of deregulated genes are listed in **Data File S2**  Data File S2. Genes that Are Deregulated in FLT3-ITD+ AML, Related to Figure 1Alphabetical list of 134 upregulated genes and 77 downregulated genes in FLT3-ITD+ AML. Data are based on values obtained in Figure 1 for the relative differences in the average log2 mRNA array values for the core group of ITD+ AML samples (ITD1, ITD2, and ITD3) relative to the other four populations defined in Figure 1. Also listed are the actual average log2 mRNA array values for each of the five populations
Genes (191): ACOT4, ACP5, ADAMTS14, ADGRB1, AGXT, AHCY, AHSA1, AIF1L, AK2, AK4, AKT3, APOC1, AQP1, AZU1, BACE2, BAMBI, BIK, BLVRA, CACNB4, CCL1, CCL5, CCNA1, CD24, CD48, CD96, CD99, CEP70, CIBAR1, CLC, CLIC3, CLU, CNN2, COCH, COL4A5, COX7A1, CPA3, CSGALNACT1, CST7, CT45A5, CTSG, DAPL1, DDIT4, DOCK10, DPP4, DPYSL2, DSC2, ECM1, ELANE, EPCAM, EPX, EZR, FAH, FAM110A, FAM174B, FAM47E, FCGRT, FGFRL1, FNIP1, FOXC1, FOXO1, GAS2, GFUS, GGT5, GGTA1, GIMAP7, GNG11, GNG2, GOLGA6C, GRK3, GTSF1, H2AC19, HBG1, HDGFL3, HLA-DMB, HLA-DOA, HLA-DPA1, HLA-DPB1, HLA-DQA1, HLA-DQA2, HLA-DRA, HLA-DRB3, HLA-DRB4, HOXB2, HOXB3, HOXB4, HOXB5, HOXB6, IFI44L, IFITM3, IGFBP2, IGSF10, IL10RA, IL2RA, IL3RA, INF2, IRX3, JUP, KCNA3, KCNK17, KCNMB4, KLF7, KRT14, KRT17, KRT18, LCT, LMNA, LOXL3, LPGAT1, LRRC8C, LTC4S, LYRM1, MAGED1, MAP1A, MDFI, MDFIC, MICALL2, MKRN3, MMP15, MRC2, MS4A3, MX1, MYL9, NDRG2, NFIX, NRGN, NT5DC3, ORAI1, PARD6A, PBX3, PCOLCE2, PDE4B, PER1, PLCB1, PLPPR3, PLXNC1, PMCH, PPP1R3B, PRDM16, PRICKLE1, PRKD3, PRTN3, PTGDS, PTP4A3, RAB43, RASGRP3, RCAN3, RGS10, RPH3AL, RTL5, RUNX3, RXFP1, S100A1, S100A16, SACK1A, SCARA3, SELL, SEMA5A, SETBP1, SH2D1A, SH3PXD2A, SH3RF1, SIGLEC12, SNAP47, SNRPN, SNURF, SORL1, SPINT1, SPNS3, SPRY2, ST3GAL4, STIP1, SV2B, TARP, TASL, TCN1, TENT4A, TESC, TMEM273, TNFRSF10B, TNFRSF18, TNFRSF4, TNFSF9, TRPS1, USP54, VPREB1, VSTM4, WDR86, XAF1, XPA, ZEB2, ZNF721
